Gene lists read by software from the paper's tables and supplementary files (Rummagene). Names were converted to human gene symbols, whatever the organism studied; row order is not kept.

Genes (5): CLOCK PER1 PER3 TEF YY1
Column: v1.xml-Table_1-Gene; SupplementaryFile1.docx-14-Variable

Paper: PMC13645566
